Gene lists read by software from the paper's tables and supplementary files (Rummagene). Names were converted to human gene symbols, whatever the organism studied; row order is not kept.

Genes (9): ABCB1 SOX2 ERCC5 VIM TCF3 ABCC4 S100A10 IGFBP3 LMO2
Column: cddis2013264a.nxml--Gene_symbol
Caption: and ABCC4 (2.12-fold), were found to be significantly upregulated in the SK-N-BE(2)C-DoxR cell line (**Table 1**)  Stemness-linked genes differentially expressed on whole genome microarray analysis (fold change >2.0, adjusted P<0.1) in the SK-N-BE(2)C DoxR and DoxR-v cell lines relative to their parental (WT) linesABCB1ABCC4LMO2SOX2ERCC5S100A10IGFBP3TCF3VIM

Paper: PMC3730434
